Source: Rummagene, which extracts columns of genes from supplementary tables. Genes are given as human symbols even where the study used another organism, and not in the table's order.

Genes (7): C7, C5, C4A, C6, C2, C3, C9
Column: jmbe.00231-24-s0005.xlsx-Skills_and_Alignments-Unnamed_4; jmbe.00231-24-s0005.xlsx-Bioinformatics_CCs-Supplementary_Table_1D_The_NIBLSE_Bioinformatics_Core_Competencies

Paper: PMC12369375
